Paper: PMC11660804
Gene lists read by software from the paper's tables and supplementary files (Rummagene). Names were converted to human gene symbols, whatever the organism studied; row order is not kept.

Column: Data_Sheet_1.xlsx-Table_S1-Unnamed_1
Genes (117): AAMP, ANKRD50, ASB3, ASPA, ATP8A1, B2M, BCAS3, CALU, CBLB, CBX7, CCDC43, CDH8, CENPW, CEP97, CLEC3B, CNOT8, COG3, COQ5, CTSC, CUEDC2, DCN, DDX20, DECR1, DOK4, DYNC1LI1, EFHC1, EIF3H, EMX2, EXOSC1, FABP3, FAM114A1, FAR1, FBXO9, GPR161, GPX1, GSPT1, HEXA, IGFBP7, INTS7, IPO13, KCNH8, KDSR, KIAA0408, KLHL7, LAMTOR1, LAP3, LAYN, MDP1, MECR, METTL3, MKRN2OS, MPDZ, MRE11, MRPL1, MRPL10, MTARC2, MTHFD1, MYCL, MYF6, MYZAP, NAB1, NDUFAF1, NDUFB5, NFKBIA, NFX1, NOM1, NPM1, NUDT12, NUP42, OCA2, OMD, PALB2, PCSK6, PDSS1, PERP, PHF20L1, PLA2G10, PLAGL2, PLGRKT, POGLUT1, PPA1, PPARG, PRORP, RDH5, RPL14, RPL7, RSPRY1, RTN4RL1, SALL2, SAMD4A, SEPTIN8, SKIC2, SMARCC1, SMG8, SPATS2, SRPRB, SSRP1, SWAP70, SYPL1, TAF5L, TAF9, TAOK1, TCEA3, TLK1, TM9SF4, TNFSF4, TTC39B, TXN, UBE2L3, VCF1, VPS37A, WDFY1, WSB1, YAP1, YEATS4, YLPM1, ZNF18
